Paper: PMC12648295
Gene lists read by software from the paper's tables and supplementary files (Rummagene). Names were converted to human gene symbols, whatever the organism studied; row order is not kept.

Column: JCMM-29-e70967.nxml-TABLE_1-Drug_target
Genes (9): PCSK9 CETP APOB PPARA HMGCR ACLY ANGPTL3 APOC3 NPC1L1

Column: JCMM-29-e70967-s003.xlsx-TableS8-Table_S8_Characteristics_of_lipid-lowering_genetics_variants_in_target_genes; JCMM-29-e70967-s003.xlsx-TableS9-Table_S9_The_MR_GSR_and_GSMR_method_results_between_lipid-lowering_drug_targets_and_osteonecrosis; JCMM-29-e70967-s003.xlsx-TableS10-Table_S10_The_MR_GSR_and_GSMR_method_results_between_lipid-lowering_drug_targets_and_CAD; JCMM-29-e70967-s003.xlsx-TableS11-Table_S11_Association_of_genetically_proxied_lipid-lowering_drug_targets_with_risk_of_osteonecrosis; JCMM-29-e70967-s003.xlsx-TableS12-Table_S12_Association_of_genetically_proxied_lipid-lowering_drug_targets_with_risk_of_CAD; and 4 more
Genes (9): LDLR CETP ANGPTL3 APOC3 NPC1L1 APOB HMGCR PCSK9 LPL
